Paper: PMC11563688 (part 9 of 11)
Gene lists read by software from the paper's tables and supplementary files (Rummagene). Names were converted to human gene symbols, whatever the organism studied; row order is not kept.

Column: jci-134-173448-s014.xlsx-IC14-gene
Genes (2099): ABCC4 ABCD4 ABCG1 ABHD10 ABHD13 ABHD18 ABHD2 ACADL ACADM ACADSB ACAP2 ACER3 ACOT7 ACOX1 ACOX3 ACSL4 ACTA2 ACTR1B ACTR2 ACTR6 ADAM17 ADAM19 ADAM23 ADD3 ADGRE5 ADK ADO ADRB2 ADRM1 ADSS1 AEBP1 AFF1 AFTPH AGL AGO3 AGPAT1 AGPAT3 AHCTF1 AHCYL1 AHCYL2 AHI1 AHNAK AHR AIM2 AK3 AK6 AKAP13 AKAP9 AKT1 AKT3 ALCAM ALDH2 ALKBH1 ALKBH5 ALYREF AMFR AMMECR1L AMOT AMZ1 ANAPC11 ANAPC15 ANAPC16 ANAPC2 ANAPC5 ANKFY1 ANKHD1 ANKMY2 ANKRD13A ANKRD16 ANO6 ANP32A ANP32B ANXA1 ANXA2 ANXA6 AP1AR AP1B1 AP1G1 AP1S1 AP1S3 AP2A2 AP2M1 AP2S1 AP3D1 AP3M1 AP3S1 AP3S2 APBB1IP APEH APH1B APIP APOBR APOE APP APPL1 APRT AQR ARFGEF1 ARFRP1 ARGLU1 ARHGAP11A ARHGAP18 ARHGAP22 ARHGAP30 ARHGAP4 ARHGAP45 ARHGAP5 ARHGAP6 ARHGDIB ARHGEF12 ARHGEF9 ARID4B ARIH1 ARL1 ARL4A ARL6IP4 ARL6IP5 ARMC7 ARMCX3 ARPP19 ASAP1 ASB2 ASNSD1 ASS1 ASXL1 ASXL2 ATE1 ATF1 ATF3 ATF4 ATF6 ATG101 ATG16L1 ATG16L2 ATG2B ATG3 ATG4B ATIC ATM ATOX1 ATP2B1 ATP5F1A ATP5F1E ATP5IF1 ATP5MC2 ATP5MG ATP5MK ATP5PD ATP6AP1 ATP6V0A2 ATP6V0E1 ATP6V1A ATP6V1B2 ATP6V1F ATP6V1G1 ATP6V1H ATR ATXN10 ATXN1L ATXN2 ATXN7 ATXN7L3B AVIL AVL9 B2M B9D2 BACH1 BACH2 BAD BAIAP2 BAK1 BASP1 BATF3 BAZ1A BAZ2A BBX BCAP31 BCAS3 BCAT2 BCKDHB BCL11A BCL2 BCL3 BCL7C BCR BDP1 BGN BIN1 BIRC6 BLOC1S2 BNIP2 BOLA2 BRAP BRD2 BRD4 BRD9 BRI3 BRI3BP BRK1 BRWD3 BST2 BTAF1 BTBD7 BTG2 C12orf57 C1D C1GALT1 C1QA C1QB C1QC C2CD5 CAB39 CACFD1 CACNA1S CALD1 CALM1 CALU CAMK2D CAP1 CAPG CAPN7 CASC3 CASK CASP2 CASP6 CASS4 CBLB CBX5 CCAR1 CCDC107 CCDC124 CCDC127 CCDC167 CCDC186 CCDC34 CCDC43 CCDC47 CCDC50 CCDC82 CCDC86 CCDC88A CCDC88C CCDC9 CCDC93 CCDC97 CCL17 CCL2 CCL4 CCM2 CCNB2 CCND1 CCND2 CCND3 CCNDBP1 CCNL1 CCR2 CCS CCSER2 CCT2 CCT4 CCT8 CCZ1 CD164 CD180 CD226 CD244 CD2AP CD300C CD36 CD37 CD38 CD44 CD47 CD69 CD83 CDC14A CDC23 CDC37 CDC37L1 CDC42SE1 CDCA7L CDIPT CDK12 CDK13 CDK14 CDK2AP2 CDK5RAP3 CDK6 CDKN1A CDKN1B CDKN2D CDT1 CDV3 CEBPB CELF2 CENPA CENPC CENPE CENPF CENPW CEP120 CEP170 CEP70 CERS2 CERS4 CFDP1 CFH CGGBP1 CHCHD1 CHCHD4 CHD1 CHD2 CHD3 CHERP CHM CHML CHMP2B CHMP3 CHMP5 CHORDC1 CHSY1 CHURC1 CIITA CITED2 CKAP5 CKS1B CKS2 CLDN1 CLDND1 CLIC4 CLINT1 CLIP1 CLK1 CLK2 CLN3 CLN8 CLPTM1L CLTA CLTB CMC1 CMTM4 CMTM7 CNBP CNDP2 CNN1 CNOT11 CNOT4 CNOT7 CNOT8 CNP CNPY2 CNPY3 CNPY4 CNTLN CNTRL COA6 COG3 COG4 COL3A1 COLGALT1 COMMD2 COMMD4 COMMD7 COMMD8 COMT COP1 COPA COPB2 COPE COPS6 COQ10B COQ5 CORO1B CORO1C CORO7 COX4I1 COX5A COX6A1 COX6C COX7B CPE CPEB2 CPNE8 CPOX CPQ CPSF2 CPSF6 CPT1A CR1L CRAMP1 CRBN CRCP CREBBP CREBZF CRIP1 CRIPTO CRYZL1 CS CSDE1 CSE1L CSNK1E CSNK1G3 CSNK2A2 CSNK2B CSRNP1 CSRP1 CSRP2 CSTB CSTF3 CTBP1 CTDNEP1 CTDSP2 CTNNBIP1 CTNNBL1 CTNND1 CTR9 CTSA CTSB CTSC CTSD CTSS CUL3 CUL4B CUTC CUX1 CWC25 CXCL12 CXCL16 CXCL2 CYB5A CYB5B CYB5R3 CYB5R4 CYBA CYFIP1 CYP27A1 CYP2S1 CYP51A1 CYP8B1 CYRIA CYSLTR1 DAB2 DAD1 DAGLB DAP3 DAPK3 DAPP1 DBI DBN1 DBNL DCAF12 DCN DCTN5 DCTPP1 DCXR DDA1 DDHD1 DDT DDX10 DDX18 DDX23 DDX24 DDX39A DDX3X DDX49 DDX50 DDX52 DEK DENND5A DENR DESI1 DGAT1 DGAT2 DGKD DHCR24 DHCR7 DHFR DHRS1 DHRS9 DHRSX DHX30 DHX35 DHX36 DHX58 DHX9 DICER1 DIMT1 DIP2B DIPK1A DLG1 DMTF1 DMXL1 DNA2 DNAJA1 DNAJA2 DNAJB11 DNAJB9 DNAJC1 DNAJC15 DNAJC17 DNAJC24 DNAJC25 DNASE1L3 DNLZ DNM1L DOCK2 DOCK8 DOK2 DOP1B DPF2 DPP3 DPP4 DPY19L4 DPYSL2 DRAP1 DRG2 DUSP1 DUSP10 DUSP11 DUSP2 DUT DYNC1H1 DYNLL1 DYNLL2 DYNLT2B DZIP3 EBI3 EBP EEF1AKMT1 EFHD2 EHMT1 EID1 EIF1AD EIF1AX EIF2B2 EIF2S1 EIF2S2 EIF3E EIF3K EIF3L EIF4B EIF4E EIF4EBP1 EIF4EBP2 EIF4G1 EIF5 EIPR1 ELF4 ELMO1 ELN ELOA ELOB ELOVL5 ELP2 EMB EMC1 EMC2 EMC4 EMC6 EMC7 EML2 EMP2 ENY2 EPG5 EPM2AIP1 EPS15 EPS15L1 EPS8 EPSTI1 ERCC6L2 ERGIC3 ERLEC1 ERMP1 ERO1B ERRFI1 ETFDH ETV3 EVI5 EXOC3 EXOC8 EXT1 EYA3 EZH1 F2RL2 FAABTP FAF1 FAM135A FAM234A FAM50A FAM8A1 FANCA FANCL FARS2 FASN FASTK FASTKD5 FBH1 FBXL14 FBXL5 FBXL8 FBXO38 FBXO4 FBXO45 FBXO6 FBXW7 FCGR2B FCHO2 FCRLA FEM1C FERMT3 FFAR4 FGFR1 FGFR1OP2 FIBP FILIP1L FIS1 FKBP1A FKBP1B FKBP2 FKBP4 FKBP8 FLI1 FLII FLNA FLNB FLOT1 FLOT2 FMNL2 FN1 FNBP4 FNDC7 FNTA FOS FOSB FRYL FSTL1 FTH1 FTL FUBP1 FUNDC1 FYCO1 FZD1 FZR1 G2E3 G3BP2 GABARAP GADD45B GAK GALK2 GAN GAS7 GATAD2B GATD1 GATM GCC2 GCH1 GCLM GDA GDI1 GDPD3 GFER GFOD1 GFPT1 GGNBP2 GGPS1 GGTA1 GIGYF2 GIT2 GK GLB1 GLIPR1 GLMP GLOD4 GLUD1 GLUL GMEB2 GMFB GMFG GMIP GMPPA GMPS GNA11 GNA15 GNAI3 GNB4 GNL3L GNPDA1 GNPTAB GORASP2 GPAT4 GPATCH2 GPATCH8 GPBP1L1 GPR108 GPR141 GPR146 GPR171 GPR183 GPR4 GPR65 GPR82 GPRC5C GPS1 GPS2 GPSM3 GPX4 GRAP GRIN1 GRINA GRIPAP1 GRK2 GRK5 GRN GRPEL1 GSAP GSE1 GSK3A GSK3B GSN GSPT1 GTF2B GTF2E2 GTF2F1 GTF3A GUCY2C GUK1 GUSB GXYLT1 GYG1 H1-2 H2AX H2AZ1 H2AZ2 H3-3B H4C9 HACD2 HACD3 HACE1 HARBI1 HAUS3 HBS1L HCK HCLS1 HDAC2 HDGF HDGFL2 HDHD2 HDLBP HECTD1 HELZ HEPACAM2 HERC1 HERC2 HERPUD1 HEXIM1 HHEX HIF1A HIGD1A HIKESHI HINT1 HIP1R HIPK1 HIVEP1 HIVEP2 HLCS HLTF HMG20B HMGB2 HMGCR HMGN1 HMOX2 HNRNPA0 HNRNPA2B1 HNRNPD HNRNPDL HNRNPH1 HNRNPH2 HNRNPH3 HNRNPL HNRNPLL HNRNPR HNRNPU HNRNPUL1 HOXB4 HP1BP3 HPS3 HPS4 HPS5 HRAS HSBP1 HSD17B10 HSD17B11 HSDL2 HSP90AA1 HSP90AB1 HSPA13 HSPA14 HSPA1A HSPA1B HSPA4L HSPA5 HSPE1 HSPG2 HSPH1 HTATSF1 HTR2B HTR7 HTRA2 HTT HYOU1 IARS1 ICAM1 ICE1 ID1 ID3 IDH1 IDH3A IDH3B IDI1 IDO1 IDS IER3 IER3IP1 IER5L IFITM2 IFITM3 IFNAR1 IFT20 IFT46 IGF1 IGF1R IGFBP4 IGSF8 IL10RA IL13RA1 IL16 IL1B IL6R IL6ST IMMP1L IMP3 IMPA1 IMPACT IMPDH2 INCENP ING1 ING2 ING4 INPP4A INPP5D INPP5F INSIG2 INTS13 IPO7 IPO8 IQSEC1 IRAG2 IRAK1 IRAK4 IRF3 IRF9 ISCA2 ISCU IST1 ITGA1 ITGA4 ITGA8 ITGAE ITGAV ITGB1 ITGB7 ITM2B ITM2C ITPK1 ITPR1 ITPR2 IVNS1ABP JAK2 JAML JARID2 JDP2 JKAMP JMJD8 JOSD1 JOSD2 JTB JUND JUP KANSL1 KARS1 KATNA1 KCTD12 KCTD2 KDELR1 KDM1A KDM2A KDM2B KDM6A KDM6B KDSR KGD4 KIDINS220 KIF20B KIF23 KIF2A KIT KLF13 KLF6 KLHL11 KLRK1 KMT2A KMT2D KMT2E KMT5B KNL1 KRI1 KRR1 KRTCAP2 KTN1 LAMB3 LAMP1 LAMP2 LANCL1 LARP1 LARP4B LARP7 LARS2 LATS2 LBR LCORL LDB1 LDHA LEMD2 LEO1 LEPROT LGALS1 LGALS3 LGMN LIFR LIMA1 LIMD2 LIMS1 LIN37 LIN7C LIPE LMAN2 LMBRD1 LMCD1 LMNA LMNB1 LPCAT4 LRP1 LRP6 LRPAP1 LRRC1 LRRC41 LRRC8D LRRFIP1 LRWD1 LSG1 LSM10 LSM2 LSM3 LSM5 LST1 LTB4R LTBR LUZP1 LY6E LY75 LY86 LYRM2 LYST LZIC LZTS2 MACF1 MAD1L1 MAF1 MAFG MAGT1 MAK16 MAN1A2 MAN1B1 MAN2A1 MAN2B1 MANF MAP1LC3A MAP2K1 MAP2K3 MAP2K7 MAP3K12 MAP3K14 MAP3K20 MAP3K7 MAP3K8 MAP4 MAP4K1 MAP4K4 MAP7D1 MAPK14 MAPKAP1 MARCHF1 MARCKSL1 MARF1 MARK2 MARK3 MARVELD1 MAT2A MAT2B MBD2 MBD3 MBD6 MBP MCL1 MCM7 MCMBP MCPH1 MCRIP1 MCRS1 MDM2 MDP1 MEA1 MEAF6 MED11 MED13 MED13L MED24 MED29 MED31 MED8 MEF2A MEF2C METAP2 METRNL METTL17 METTL25 METTL3 MFAP4 MFF MFGE8 MFSD1 MGAT2 MGAT4A MGP MGST3 MICAL1 MICALL1 MICOS10 MID1IP1 MIDN MIEN1 MINDY2 MINDY3 MINK1 MIPEP MIS12 MITD1 MKI67 MKLN1 MKRN1 MLEC MLF2 MLLT10 MLXIP MOB1A MOB3A MOB3C MOB4 MOCS2 MORF4L2 MOSPD1 MOV10 MPC1 MPHOSPH10 MPP1 MPRIP MPV17 MPZL3 MRAS MRI1 MRM3 MROH1 MRPL27 MRPL30 MRPL33 MRPL34 MRPL35 MRPL36 MRPL42 MRPL43 MRPL51 MRPL52 MRPS12 MRPS14 MRPS15 MRPS16 MRPS17 MRPS18C MRPS26 MRPS35 MRPS7 MSI2 MSL1 MSL2 MSL3 MSN MSRB1 MTA3 MTARC2 MTCH1 MTERF3 MTF2 MTHFD2 MTMR12 MTMR14 MTMR4 MTPN MTX2 MUS81 MVB12B MXD4 MYADM MYC MYCBP2 MYD88 MYH11 MYH9 MYL12B MYL9 MYO18A MYO1G MYO5A MYO9A MZT1 N4BP1 NAA15 NAA20 NAA35 NAA60 NAB1 NABP1 NABP2 NACC2 NAGK NAGPA NANS NAP1L1 NAP1L4 NARS1 NASP NBEAL1 NBEAL2 NBR1 NCAPH2 NCBP3 NCEH1 NCOA3 NCOA5 NCOA7 NCOR1 NDC80 NDEL1 NDFIP1 NDRG1 NDUFA1 NDUFA11 NDUFA3 NDUFA5 NDUFA6 NDUFA7 NDUFB10 NDUFB11 NDUFB2 NDUFB6 NDUFS1 NDUFS6 NDUFS7 NDUFS8 NDUFV3 NECAP2 NEDD9 NEK6 NEK8 NELFB NELFE NENF NEU1 NFATC3 NFE2L2 NFIX NFKB1 NFKBIA NFKBIB NFKBIZ NFYB NGDN NGLY1 NHLRC2 NHLRC3 NHSL2 NIBAN1 NIN NIPSNAP1 NIPSNAP3B NISCH NKAP NLRP3 NMI NMT1 NOA1 NOC3L NOL11 NOL4L NOL9 NOP56 NOTCH2 NPAT NPC2 NPEPL1 NPEPPS NPTN NR3C1 NR4A3 NRBF2 NRF1 NRP1 NRROS NSD2 NSF NSFL1C NSMCE1 NUB1 NUBP1 NUCB2 NUCKS1 NUCLEOLIN NUDC NUDT4 NUFIP2 NUMB NUP153 NUPR1 OAT OCEL1 OGA OGFOD1 OGFR OGFRL1 OGT OLFM1 ORAI1 ORC6 OST4 OTUB1 OTUD5 OXA1L P2RY10 P2RY14 P2RY6 PA2G4 PABPC4 PACSIN2 PAF1 PAK4 PAM16 PAPOLA PARD6A PARK7 PARP4 PARP8 PARVB PAXBP1 PCBD2 PCBP1 PCF11 PCMTD2 PCNP PCTP PDCD10 PDCD11 PDCD2 PDCD4 PDCD5 PDCD6 PDCD6IP PDE1B PDE3A PDE4A PDE4B PDIK1L PDLIM1 PDLIM5 PDRG1 PEDS1 PEPD PES1 PEX11A PEX6 PF4 PFDN1 PFKFB4 PGLS PGLYRP1 PGRMC1 PHF20 PHF8 PHLPP1 PHOSPHO2 PHTF1 PI4K2A PIANP PIAS1 PICALM PID1 PIEZO1 PIGF PIGU PIGW PIK3AP1 PIK3CA PIK3CD PIK3CG PIK3R1 PINK1 PIP4K2A PIP5K1C PITPNB PJA1 PJA2 PKDCC PKN1 PKNOX1 PKP3 PLAA PLAC8 PLCB4 PLCL2 PLEK PLEKHA3 PLEKHF2 PLEKHJ1 PLEKHO1 PLEKHO2 PLGRKT PLIN3 PLPBP PLSCR1 PLXDC1 PLXND1 PMAIP1 PMEPA1 PML PMM2 PNISR PNKP PNN PNPO PNRC2 POLDIP3 POLR1D POLR1H POLR2B POLR2C POLR2E POLR2G POLR2I POLR2J POLR2M POLR3D POLR3K POR POSTN PPA1 PPHLN1 PPIB PPIL3 PPIL4 PPM1A PPM1K PPM1M PPP1R10 PPP1R11 PPP1R14A PPP1R14B PPP2CA PPP2R2A PPP3CA PPP3CB PPP3R1 PPP4C PPP4R3A PPP6C PPP6R2 PRAMEF8 PRDM2 PRDX2 PRDX3 PRDX5 PREB PRICKLE3 PRKAB2 PRKACB PRKAG2 PRKAR2B PRKRA PRKRIP1 PRKX PROSER1 PRPF18 PRPF19 PRPF6 PRR13 PRR14L PRR5L PRRC2C PRRG2 PRXL2C PSD4 PSEN2 PSMA1 PSMA2 PSMA4 PSMB4 PSMC3 PSMC5 PSMC6 PSMD1 PSMD12 PSMD13 PSMD14 PSMD3 PSMD4 PSMG2 PSMG4 PTCD2 PTDSS1 PTOV1 PTPA PTPN1 PTPRA PTPRE PTPRJ PTPRS PTRHD1 PTTG1IP PUM1 PUM2 PURB PXN PYCARD PYHIN1 QKI QPCT R3HDM1 R3HDM2 RAB10 RAB11B RAB11FIP1 RAB11FIP4 RAB14 RAB18 RAB19 RAB1A RAB21 RAB22A RAB31 RAB32 RAB43 RAB5A RAB5B RAB8A RAB8B RABGGTB RAC2 RACK1 RAD21 RAD23A RAD9A RAE1 RALY RAMAC RAMP1 RAN RAP1A RAP2A RAPGEF1 RAPGEF2 RAPGEF5 RAPH1 RARS1 RASA1 RASGEF1B RASSF1 RASSF2 RB1 RBBP5 RBBP8 RBL1 RBM15 RBM22 RBM26 RBM3 RBM7 RBPJ RBX1 RC3H2 REEP3 REEP4 REEP5 RELA REM1 REPS1 RER1 REST RETREG1 REV1 REXO2 REXO4 RFX1 RGS14 RGS3 RHEB RHOC RHOQ RIC1 RIC8B RIN3 RINL RIPK1 RIPK3 RMI1 RNASE6 RNASEH2C RND3 RNF11 RNF114 RNF130 RNF14 RNF141 RNF145 RNF149 RNF167 RNF181 RNF19B RNF20 RNF213 RNF34 RNF4 RNF44 RNF5 RNF7 RNFT1 RNGTT RNH1 RNPEP ROCK1 RP2 RPF1 RPL15 RPL23A RPL24 RPL35A RPL39 RPL4 RPL5 RPL6 RPS10 RPS15 RPS26 RPS6KA4 RPTOR RPUSD4 RRAGA RRM1 RRP1 RRP15 RSBN1L RSF1 RSRC2 RSRP1 RTCB RTF2 RTL5 RTN1 RUFY1 RUNX1 RUSC1 RYR1 S100A1 S100A11 S100A13 S100A4 S100PBP SAMD4A SAMD4B SAMD9L SAP30BP SAP30L SARNP SASS6 SAV1 SBF1 SCAPER SCMH1 SCPEP1 SCYL1 SDAD1 SDC3 SDCBP SDCCAG8 SDR39U1 SEC16A SEC22B SEC23A SEC24D SEC61G SEC63 SECISBP2L SEH1L SELENOF SELENOI SELENOS SELENOT SENP1 SENP2 SEPTIN11 SEPTIN7 SEPTIN9 SERINC3 SERPINB8 SERPINB9 SET SETD1A SETD1B SETD2 SETD3 SETD5 SETX SF3B5 SFPQ SFR1 SFRP2 SFSWAP SFT2D2 SGK1 SGK3 SGMS1 SH2D3C SH3BGRL SH3PXD2B SIGIRR SIK1 SIK2 SIN3B SINHCAF SIPA1L1 SIRT2 SKAP2 SKI SKIL SLA SLAMF7 SLC12A9 SLC15A3 SLC16A6 SLC20A1 SLC25A11 SLC25A17 SLC25A19 SLC25A24 SLC25A25 SLC25A3 SLC25A36 SLC25A38 SLC25A4 SLC25A5 SLC30A7 SLC30A9 SLC33A1 SLC35A3 SLC35A5 SLC35B1 SLC35H1 SLC38A2 SLC39A1 SLC39A13 SLC39A9 SLC3A2 SLC41A1 SLC43A2 SLC46A3 SLC71A1 SLC8A1 SLC9A9 SLCO3A1 SLFN5 SLIRP SLX9 SMAD4 SMAD7 SMARCAD1 SMARCAL1 SMARCC2 SMARCD2 SMC2 SMC6 SMDT1 SMG1 SMG7 SMG9 SMIM1 SMIM14 SMIM15 SMIM19 SMIM8 SNAP23 SNAPC3 SND1 SNRNP200 SNRNP27 SNRNP35 SNRNP48 SNRNP70 SNRPA SNRPA1 SNRPG SNTB2 SNU13 SNW1 SNX1 SNX20 SNX22 SNX29 SNX4 SNX5 SNX7 SOCS3 SOCS4 SOD1 SOD3 SP110 SPAG9 SPARC SPATA6 SPECC1 SPEN SPI1 SPN SPPL2A SPRED1 SPRTN SPTSSA SRA1 SREBF2 SREK1IP1 SRF SRGAP2 SRGN SRI SRPRA SRRM1 SRRT SRSF4 SRSF5 SRSF7 SSB SSBP1 SSBP4 SSR3 SSRP1 ST6GAL1 ST6GALNAC4 ST8SIA4 STAG2 STARD3NL STARD6 STAT2 STAT3 STAT5B STING1 STK10 STK38 STRIP1 STT3A STX12 STX17 STX5 STXBP3 SUB1 SUGP1 SUMO1 SUMO3 SUN2 SUZ12 SVBP SWAP70 SYNCRIP SYNE1 SYNGR2 SYNJ1 SYNJ2BP SYS1 SYT11 TAF1C TAF1D TAF6 TAGAP TAGLN TAOK2 TAOK3 TAP2 TAPBPL TASOR TATDN2 TAX1BP1 TBC1D1 TBC1D31 TBC1D5 TBC1D8 TBL1X TBXAS1 TCAP TCOF1 TEN1 TENT2 TENT5A TEP1 TET3 TFE3 TFRC TGFB1 THEMIS2 THOC5 THOC7 TIAM1 TIFAB TIGD2 TIMM10 TIMM10B TIMM13 TIMP2 TIPARP TIRAP TK2 TKT TLCD1 TLE4 TLE5 TM9SF3 TM9SF4 TMBIM6 TMCC1 TMCC3 TMED9 TMEM106A TMEM123 TMEM131 TMEM167B TMEM170B TMEM176B TMEM18 TMEM259 TMEM50B TMEM87A TMF1 TMPO TMTC4 TMX3 TNF TNFRSF11A TNFRSF18 TNFSF9 TNNI2 TNPO1 TNPO3 TNRC18 TNRC6B TNRC6C TNS4 TOMM5 TOMM6 TOMM70 TOP1 TOR1AIP1 TOR3A TOX4 TP53 TPM3 TPM4 TPP2 TPPP3 TPRG1L TRA2A TRA2B TRABD2B TRAF6 TRAF7 TRAP1 TRAPPC1 TRAPPC12 TRAPPC4 TRAPPC9 TREML4 TRIAP1 TRIB1 TRIM24 TRIM25 TRIM27 TRIM28 TRIM33 TRIM44 TRIO TRIOBP TRIP11 TRMT1 TRMT2B TRMT6 TRPC4AP TRPM4 TRPM7 TSC22D2 TSC22D3 TSC22D4 TSN TSNAX TSPAN33 TSPAN9 TSPO TSPYL1 TTC14 TTC19 TTC3 TTC39B TTLL3 TTYH3 TUBA1A TUBA1C TUBB TUBB2B TUBB4B TUBGCP3 TUFM TXLNA TXN TXNDC15 TXNDC17 TXNIP TXNL1 TXNL4A TXNRD1 TYK2 TYMS TYW2 U2AF1 U2SURP UBAC1 UBALD1 UBALD2 UBASH3B UBB UBE2C UBE2D1 UBE2D3 UBE2G1 UBE2G2 UBE2I UBE2Q1 UBE2R2 UBE2W UBE3A UBE4B UBL3 UBL5 UBN2 UBR2 UBR4 UBTD1 UBTF UBXN2B UCHL5 UCKL1 UFSP2 UGGT1 UHRF2 UIMC1 UNC119B UPB1 UPF2 UQCC2 UQCC3 UQCRFS1 UQCRQ URB1 USE1 USF2 USO1 USP10 USP12 USP18 USP19 USP20 USP24 USP3 USP36 USP38 USP45 USP8 USP9X UTP11 UTP14A UTP6 UXS1 VAMP3 VAPA VARS1 VCP VCPIP1 VDAC2 VDAC3 VIM VKORC1 VKORC1L1 VPS13C VPS26B VPS29 VPS36 VPS37A VPS37B VPS4B VRK2 VSIR VWF WBP11 WBP1L WBP2 WDR33 WDR37 WDR44 WDR74 WDR76 WDR82 WDR89 WDTC1 WHAMM WHR1 WIPF2 WRN WSB2 WTAP XAB2 XAF1 XBP1 XPO1 XPO5 XPO6 XPOT XPR1 YIPF3 YIPF4 YIPF5 YTHDF2 YWHAZ ZBTB1 ZBTB44 ZBTB7A ZC3H12A ZC3H13 ZC3H14 ZC3H15 ZC3H3 ZC3H7B ZCCHC2 ZDHHC12 ZDHHC8 ZDHHC9 ZEB1 ZFAND3 ZFAND6 ZFC3H1 ZFHX2 ZFHX3 ZFX ZKSCAN1 ZMIZ1 ZMIZ2 ZMPSTE24 ZMYM5 ZMYND11 ZMYND8 ZNF260 ZNF292 ZNF318 ZNF496 ZNFX1 ZNHIT3 ZRSR2 ZSCAN26 ZWILCH ZYX

Column: jci-134-173448-s017.xlsx-EC1_vs_EC0-gene
Genes (501): ABCA1 ABHD17A ABLIM1 ABRACL ACAP2 ACE ACER2 ACKR3 ACP3 ACTA2 ACTB ACTG1 ACTN1 ACVR1 ADAM15 ADGRE5 ADH7 AFAP1L2 AHNAK AHSG AIDA ALDH2 ALDH3A1 AMOTL1 APOE ARF4 ARHGAP29 ARHGAP5 ARHGEF10 ARHGEF12 ARL15 ARL4D ARPC1B ARPC2 ARPC3 ARRB1 ASAP2 ATL2 ATOX1 ATP1B1 ATP5F1C ATP5MG ATP5MK ATP8B1 AZIN1 BACE2 BAZ1B BCAN BGN BMPR2 BMX BOD1L1 BPGM BTG1 CALCRL CALD1 CALM2 CARD19 CAV1 CAVIN2 CBFA2T3 CCN1 CCN2 CCND1 CD200 CD2AP CD34 CDC42BPA CDC42EP3 CDCA7L CDKN1A CDO1 CEACAM1 CGNL1 CHAD CHD2 CHST12 CHSY1 CIRBP CLDN5 CLEC14A CLIC5 CLU CMIP COL18A1 COL3A1 COL4A3 COL4A4 COL4A5 COL5A2 COQ10B COX5A COX5B COX6C COX7C CPED1 CREB5 CRIM1 CSNK1E CSRP2 CTSC CTSL CXCL16 CYFIP1 CYTL1 DBI DBP DCN DDAH1 DDIT4 DEGS1 DEGS2 DLL1 DMD DOP1B DST DSTN DUSP1 DYNLL1 ECM1 EDN1 EEA1 EFNB2 EIF2S2 EIF3F EIF3H EIF3I EIF4A2 EIF4G3 ELMO1 ELN EMB EMILIN1 EMP2 ENPP4 ENY2 EPAS1 EPHA4 EPHX1 EPHX2 EPRS1 EXOC3L4 F2R FABP4 FAM107A FAM124A FAT1 FAU FBLIM1 FBLN2 FBLN5 FGD5 FGFR1 FKBP10 FKBP2 FKBP7 FLNB FLT1 FMO1 FMO2 FMO5 FN1 FOS FOSB FOXC2 FOXP1 FRZB FSTL1 GABARAP GADD45B GAPDH GAS6 GATA2 GBP2 GBP4 GBP7 GCNT1 GDA GDF15 GEM GJA4 GJA5 GLS GNAQ GNB2 GNG5 GOLGA4 GOLGB1 GOLIM4 GPC6 GPX1 GRIA3 GSN GXYLT2 H1-2 H2AZ2 H3-3A H3-3B HBEGF HEG1 HEXB HIGD1A HIP1 HMGN1 HPCAL1 HS6ST1 HSP90AA1 HSPA12B HSPA1A HSPA1B HTRA1 HYAL2 ID1 IER3 IFITM3 IGFBP4 IL6ST ITGA1 ITGA9 ITPR1 ITPR2 ITPR3 JUNB KAT6A KDELR2 KLF3 KLF7 KLHDC2 KLK10 KMT2A KMT2C LARS2 LDHA LGALS1 LGMN LIFR LITAF LMNA LMO7 LNPEP LRP5 LSR LTBP3 LUC7L2 LYL1 MACF1 MAL MALL MAP1LC3B MAP4 MARVELD1 MCAM MED13 MFAP5 MFGE8 MGA MGLL MGP MGST3 MMP2 MRPL52 MYH10 MYH9 MYO9A MYOF MYZAP NBL1 NCOA3 NDRG1 NDUFA11 NDUFB4 NEDD4 NET1 NFE2L1 NFIC NFIX NHERF2 NINJ1 NRARP NRP1 NSD1 NTN1 NUDT4 NUMA1 NUPR1 NXN P4HA3 PAM PARM1 PCM1 PCOLCE2 PDE3A PDLIM1 PDLIM3 PDLIM7 PDZD2 PFKFB3 PHIP PHLDB2 PI16 PICALM PIR PKHD1L1 PKIG PLA2G5 PLCB4 PLEC PLEKHA6 PLVAP PLXDC2 PMEPA1 POFUT2 POSTN PPIB PPIC PPL PPP1R16B PPP3CA PRDX1 PREX2 PRRC2C PSMA2 PSMB9 PSMD8 PTGIS PTGS1 PTMA PTPN14 PTPRB PTPRJ QSOX1 RABGAP1 RALBP1 RANBP2 RASL11B RB1CC1 RBM3 RBPMS RCAN1 REEP3 RFK RHEB RHOB RNF144A ROCK1 ROCK2 RPL12 RPL18 RPL22L1 RPL23 RPL24 RPL29 RPL34 RPL36 RPL36A RPL36AL RPL37 RPL37A RPL38 RPL39 RPL41 RPL6 RPL8 RPS13 RPS15A RPS19 RPS2 RPS21 RPS24 RPS27 RPS27A RPS28 RPS29 RPS4X RPS8 RPSA RTN4 S100A11 S100A4 S100A6 S100B S1PR1 SAMD9L SCAF11 SCARB2 SCD SCN1B SCX SDC1 SEC61G SELP SEPTIN11 SERINC3 SERPINB9 SERPINE1 SERPINE2 SERPING1 SERTAD1 SETD2 SGCD SGK1 SIN3B SLC12A7 SLC25A3 SLC39A1 SLC3A2 SLC4A4 SLC66A2 SLCO2A1 SLCO3A1 SLF2 SMAD6 SMC1A SMCHD1 SMPD3 SNCG SNED1 SNRPE SOD3 SOX4 SP100 SPARC SPCS1 SPECC1 SPINT2 SPON1 SPTAN1 SPTBN1 SRSF2 SSBP4 SSR2 SSR4 STIM1 STK10 STXBP6 SUMO2 SYNE2 SYNPO SYT15 SYT7 TAGLN TAGLN2 TASOR TAX1BP1 TBCA TEK TGFB1 THBD THBS1 THRA THSD7A TIMP3 TJP1 TMEM158 TMEM167A TMEM176B TMEM258 TMEM44 TMPO TMSB10 TMTC1 TMTC2 TNFRSF12A TNFSF10 TNRC18 TNS2 TOB1 TPT1 TRIM2 TRIM47 TRIM8 TSC22D1 TSC22D3 TSPAN14 TSPAN2 TSPAN4 TSPAN6 TUBA1B TWIST1 TXNDC5 TXNIP UBL5 UNC13B UQCR10 UQCRB USP9X UTRN VCAM1 VCAN VPS13C WASF2 WNK1 WNK4 WSCD1 WWP1 ZBTB4 ZBTB7A ZFHX3 ZFP36 ZFYVE9 ZYX

Column: jci-134-173448-s017.xlsx-EC2-gene
Genes (753): ABCG2 ABHD17A ACE ACTA2 ACTB ACTN1 ACTR2 ACVRL1 ADAM10 ADAM15 ADARB1 ADGRE5 ADH7 ADIPOR1 ADRA2A AFAP1L2 AGPAT5 AHNAK AKAP11 AKAP9 AKR1A1 ALPL AMD1 AMIGO2 AMOTL2 ANPEP ANXA1 ANXA2 ANXA7 AP2B1 APLP2 ARHGAP17 ARHGAP20 ARHGAP5 ARHGEF12 ARHGEF15 ARL15 ARL5B ARL6IP1 ARMCX4 ARRB1 ASCC3 ATIC ATP2A3 ATP5F1C ATP5F1E ATP5MF ATP5MG ATP5MK ATP6V0A2 ATP8B2 ATRAID ATXN2 AZIN1 B2M BANF1 BAZ1B BCAM BCL10 BCL7B BGN BMP4 BMPR2 BPGM BPTF BTBD3 BTBD7 BTG1 C1QA CADPS2 CALD1 CALM1 CALU CAMK4 CAPRIN1 CASP8AP2 CAV1 CAVIN1 CAVIN2 CBFA2T3 CCAR1 CCDC141 CCDC3 CCN1 CCN2 CCND2 CCND3 CCSER2 CCT2 CD200 CD2AP CD34 CD93 CDC42EP3 CDC42SE1 CDH13 CDKAL1 CDKN1C CEACAM1 CEBPG CENPT CGNL1 CHP2 CHST12 CHSY1 CIRBP CLDN5 CLEC14A CLEC1A CLIC5 CLTB CMIP CMKLR1 CMTM6 CNIH4 CNN1 CNOT12 COL18A1 COL3A1 COL4A1 COL4A4 COL5A2 COMT COPE COX5A COX6C COX7A2 COX7B COXFA4 CP CPNE2 CPNE3 CPNE8 CREB3L2 CRLF2 CSE1L CSRP2 CST3 CTNNB1 CTPS1 CTSC CTSL CTTN CXCL1 CXCL12 CXCL16 CYFIP1 CYP1B1 CYTL1 DAB2 DAZAP1 DBP DCN DCPS DCTN5 DDAH1 DDIT4 DDX17 DHRS3 DHX15 DLL1 DMTN DNAJA1 DNAJC10 DNAJC13 DOK4 DPH5 DRAP1 DUSP1 DUSP6 ECE1 ECM1 ECM2 EDN1 EEF2 EFHD1 EGFL7 EHBP1L1 EIF3A EIF3H EIF4A2 EIF4B EIF4G3 ELN ELOB ELOC ELOVL7 EMC7 EMCN EML1 EMP2 ENG ENTPD1 ENY2 EPHX1 EPHX2 ERC1 ERH ERN1 ESD ESYT2 ETV3 F2R FABP4 FAM120A FAM135A FAM20B FAM3C FAT1 FAU FBLIM1 FBLN5 FBN1 FBXO34 FGD5 FGFR1 FGFR3 FKBP10 FKBP2 FLII FLNB FLRT1 FLT1 FMO2 FMO5 FN1 FNBP1 FOSB FOXC1 FOXN2 FOXN3 FOXP1 FRMD3 FRZB FSD1L FSTL1 GABARAP GADD45B GAN GAS6 GBP2 GBP4 GBP7 GCN1 GCNT1 GCNT2 GDA GGTA1 GIMAP1 GIT1 GJA4 GLS GLUD1 GNAQ GNG11 GOLIM4 GOLM1 GOSR2 GPRC5A GPS2 GSDMD GSN GSTO1 GUCY1A1 GXYLT2 H1-0 H2AZ2 H3-3B HBEGF HERC6 HEXA HEY1 HIF1A HIGD1A HIP1 HLF HLTF HLX HM13 HNRNPA1 HNRNPC HNRNPH2 HNRNPUL1 HOOK3 HOXA10 HOXB5 HOXB6 HSP90AA1 HSPA12B HSPA1A HSPA1B HSPA4 HSPA4L HSPA5 HSPA8 HSPB1 HSPD1 HSPG2 HSPH1 HTRA1 HYAL2 ICAM1 ID1 ID2 ID3 IDH2 IER3 IFIH1 IFNAR1 IFT43 IGF2 IGFBP3 IGFBP4 IGFBP7 IL6ST ILF2 IMP3 INPP5K ISG15 IST1 ITGA9 ITPKB JADE1 JPT1 KALRN KCMF1 KCNN4 KCTD12 KDELR2 KDM6A KIF26A KLC1 KLF3 KLHL6 KLK10 KMT2E KPNA4 LAMA5 LAMB2 LARS2 LGALS1 LGMN LIFR LIMCH1 LIMS2 LITAF LMCD1 LMO4 LOX LPAR4 LRG1 LRP6 LRRC41 LSR LTBP3 LTBP4 LY6E LYL1 LYSMD2 MACF1 MAFB MAGI3 MAGT1 MAL MALL MAN1B1 MAP1A MAP3K11 MAP4 MAP6 MAP7D1 MAPK8IP3 MAPKAP1 MAST4 MBD3 MCAM MED13 MERTK MESD MFAP5 MFGE8 MGA MGST3 MICOS10 MIMS1 MLLT3 MLLT6 MMP2 MOB1A MOB2 MPDZ MPRIP MRPL51 MRPS5 MSI2 MSL1 MTSS1 MTURN MVB12A MXRA7 MYADM MYL9 MYO1C MYO1D MYO5A MYOF MYZAP N4BP3 NAA15 NAPA NCK1 NCKAP1 NCOA3 NDUFA10 NDUFA5 NDUFA6 NDUFB4 NDUFC2 NEBL NEDD9 NEK7 NETO2 NFAT5 NFE2L1 NFIC NFIX NFKBIA NHERF2 NIPBL NOS3 NR1D2 NR4A1 NR4A2 NTN1 NUAK1 NUDCD3 NUPR1 NUS1 NXN OTUD7B P4HA1 P4HA3 PALLD PALM PALMD PAM PARM1 PBX1 PCBD2 PDGFRB PDIK1L PDLIM1 PDLIM2 PDLIM5 PECAM1 PFKFB3 PGAP4 PHC3 PHF3 PHIP PICALM PIPOX PKHD1L1 PKN2 PKP4 PLA2G4A PLCB4 PLEC PLEK2 PLEKHA6 PLPP3 PLSCR2 PLTP PLXDC2 PLXNA2 PMEPA1 PNRC2 PODXL PON2 PON3 PPFIA1 PPIC PPL PPP1CB PPP1R12A PPP1R15A PPP1R16B PPP2R2D PRDX3 PROS1 PRSS23 PSEN2 PSMB4 PSMB5 PSMD5 PSME2 PTGES3 PTGIS PTGS1 PTGS2 PTHLH PTMS PTOV1 PTP4A2 PTPN1 PTPN14 PTPRB PTPRJ PTPRR PXDC1 QSOX1 RAB18 RABEP1 RAD23B RALGAPA1 RARG RASA2 RASD1 RASSF3 RB1CC1 RBBP4 RBM3 RBP1 REPS1 REST RFK RGS10 RHOB RICTOR ROCK1 ROCK2 RPL12 RPL13A RPL14 RPL18 RPL22L1 RPL23 RPL24 RPL29 RPL3 RPL30 RPL32 RPL34 RPL35 RPL35A RPL36 RPL36A RPL36AL RPL37 RPL37A RPL38 RPL39 RPL41 RPL6 RPL7 RPL8 RPL9 RPLP0 RPLP2 RPS10 RPS11 RPS12 RPS13 RPS15A RPS16 RPS18 RPS19 RPS2 RPS20 RPS21 RPS24 RPS25 RPS26 RPS27 RPS27A RPS28 RPS29 RPS4X RPS8 RPSA S100A10 S100A11 S100A4 SACS SAMD12 SAMD9L SAMHD1 SBDS SCD5 SCMH1 SCX SDC1 SEC61G SEC62 SELENOF SELENOK SELENOS SENP3 SENP6 SEPTIN4 SERPINE1 SERPINE2 SERPING1 SERPINH1 SETD3 SETD7 SFRP1 SFRP2 SGK1 SGMS2 SHE SHISA5 SHISA9 SKIL SKP1 SLC12A7 SLC25A24 SLC25A5 SLC25A51 SLC39A1 SLC3A2 SLC66A2 SLC66A3 SLC6A6 SLCO2A1 SLCO3A1 SLIRP SMAP1 SMARCA2 SMARCE1 SMN1 SMOC1 SMPD3 SNCG SNRPE SOCS3 SOD1 SOX4 SP100 SP140 SPARC SPECC1 SPTBN1 SRSF2 SSR4 ST6GALNAC2 ST7L ST8SIA6 STK10 STK24 STMN2 STRN3 STUB1 STXBP5 SULF1 SULF2 SUMO2 SWAP70 SYNCRIP SYNE2 SYNPO SYT7 TAF1D TAGLN TAP2 TASOR TAX1BP1 TBX1 TCF4 TCP1 TEF TGM2 THBD THBS1 THRA TIA1 TIE1 TIMM17A TINAGL1 TLN2 TLNRD1 TM2D1 TM6SF1 TMBIM6 TMEM131 TMEM158 TMEM165 TMEM176A TMEM176B TMEM184B TMEM238 TMEM255B TMEM258 TMEM259 TMEM263 TMEM44 TMEM88 TMOD3 TNFAIP2 TOMM20 TPD52L2 TPPP3 TPT1 TRAK1 TRIM24 TRIM28 TRIM8 TRIOBP TSC22D2 TSC22D3 TSHZ1 TSPAN14 TSPAN2 TSPAN3 TSPAN4 TSPAN6 TSPAN9 TULP4 TXNDC5 TXNIP TYW5 U2AF2 UACA UAP1L1 UBALD2 UBAP2L UBC UBL7 UBR1 UGGT2 UHMK1 UQCRFS1 USF3 USP24 UTRN VANGL1 VDAC2 VIPR1 VPS52 WDR45B WFDC1 WLS YBX3 YWHAG YWHAH ZBTB10 ZBTB20 ZBTB4 ZBTB46 ZBTB7A ZFP57 ZFP91 ZHX3

Column: jci-134-173448-s017.xlsx-EC3-gene
Genes (739): AAMDC ABCA1 ABHD17A ABLIM1 ABRACL ACE ACKR3 ACTA2 ACTB ACTG1 ACTN1 ACTR3 ACVRL1 ADAM15 ADD3 ADGRE5 ADGRG1 ADH7 ADK AEBP1 AFAP1L2 AHNAK AHNAK2 AHSG AIDA AK3 AKAP11 ALDH2 AMIGO2 AMOTL1 ANKRD12 ANP32A ANXA2 ANXA5 AP1S2 APBA1 APBB2 APC APLP2 APOE APP ARHGAP29 ARHGAP5 ARHGEF10 ARID4A ARL15 ARL4D ARMCX4 ARPC1B ARRB1 ASAP2 ASCC3 ASF1A ATP11B ATP1B1 ATP2A2 ATP2B4 ATP5IF1 ATP5MG ATP8B1 ATRX AZIN1 BACE2 BAZ1B BCAM BGN BIRC6 BMS1 BOD1L1 BPGM BSDC1 BSG BST2 BTF3L4 BTG1 C4B CALCRL CALD1 CALM1 CALR CAMK2N1 CAMTA1 CAPN2 CASP12 CAV1 CAV2 CAVIN1 CAVIN2 CBFA2T3 CBFB CBX5 CCDC186 CCDC39 CCN1 CCN2 CCND1 CCRL2 CD200 CD2AP CD34 CD38 CD74 CD9 CD93 CDC42EP3 CDC50A CEACAM1 CEMIP2 CGNL1 CHD9 CHST12 CHSY1 CIRBP CISH CKAP5 CLDN5 CLEC14A CLEC1A CLIC5 CLU CMAS CMIP CMKLR1 CMPK2 CNOT4 COL18A1 COL1A1 COL4A3 COL4A4 COL5A2 COL8A1 COQ10B COX4I1 COX6C CPD CPED1 CPNE8 CREB3L1 CREB3L2 CREBBP CRLF2 CRYAB CSF1 CSNK1E CSRP2 CST3 CTHRC1 CTNNA1 CTSH CTSL CTTNBP2NL CXCL12 CXCL16 CYB561 CYFIP1 CYP1B1 CYTL1 DAB2IP DBI DBP DDAH1 DDHD2 DDR1 DDT DDX17 DDX39B DDX3Y DDX6 DEGS1 DHRS3 DLL1 DMTN DNAJA1 DNAJC10 DNASE1L1 DOCK9 DPYSL3 DUSP1 DUSP6 DYNC1H1 ECE1 ECH1 ECM1 ECM2 EDN1 EEA1 EEF1D EFEMP1 EGR1 EHBP1L1 EHD1 EIF2S2 EIF3A EIF3F EIF3I EIF4A1 EIF4G1 EIF4G3 ELK3 ELMO1 ELN EMCN EMP2 ENPP4 ENPP5 EPAS1 EPHX1 EPHX2 EPS15 ERH ESR1 EXOC3L4 EZR F2R FABP4 FAM124A FAM20A FAM32A FAM3C FARSA FAS FAU FBLIM1 FBLN2 FBLN5 FCHO2 FGD5 FGFR3 FGL2 FHL1 FJX1 FKBP10 FLNB FLOT1 FMO5 FN1 FOS FOSB FOXC2 FOXP1 FRMD4B FRYL FRZB FUCA1 FXYD6 FYCO1 G0S2 GADD45B GALNT15 GAP43 GAS6 GBP2 GBP4 GBP7 GCNT1 GDI1 GGCT GJA4 GLG1 GNA11 GOLGA4 GOLGA7 GOLGB1 GOLIM4 GOLM1 GPHN GRIA3 GRINA GRK5 GSN GSTM1 H2AZ2 H3-3A H3-3B HADHB HCFC1R1 HEBP2 HEG1 HERC1 HIF1A HIGD1A HIP1R HLF HMGB3 HMGN1 HNRNPA1 HNRNPC HNRNPH3 HPRT1 HSCB HSP90AA1 HSP90AB1 HSP90B1 HSPA12B HSPA1A HSPA1B HSPA4L HSPA5 HSPA8 HSPB1 HSPB8 HTRA1 HYAL2 ICAM1 ICOSLG ID3 IDNK IER3 IFI44 IFIT1 IFIT3 IFITM3 IGF1R IGF2 IGFBP4 ILKAP IMP4 ING5 INSR IRF7 IRF9 ISG15 ITGA5 ITGA9 ITGB4 ITGBL1 JAG1 JUNB KANK2 KANK3 KCNB1 KCNN4 KCTD10 KDM2A KIF13B KIF1B KIF26A KLF3 KLF4 KLF7 KLHDC2 KLHL24 KLK10 KLK8 KMT2C KRAS KTN1 L1CAM LAMB2 LARP4 LARS2 LBP LGALS1 LGALS3BP LGMN LIFR LIMS2 LITAF LMAN2 LMNA LMO4 LRATD2 LRG1 LRP6 LRRC57 LRRFIP1 LSR LTBP3 LUC7L2 LUM LY6E LY6S LYL1 LYNX1 MACF1 MAFB MAL MAP1A MAP1LC3B MAP4 MAP4K4 MAPK14 MARCKSL1 MARVELD1 MCAM MDK MED24 MEGF6 MFSD6 MGLL MIEN1 MMP14 MMP2 MMRN2 MMUT MOB1B MOB2 MRAS MRPL11 MRPL21 MRPL33 MTA2 MXRA8 MYC MYL12A MYL6 MYO1C MYZAP NAALADL2 NAV1 NBEAL1 NBL1 NCK1 NDRG1 NDUFA5 NDUFS1 NDUFS8 NDUFV2 NEK9 NES NET1 NFAT5 NFE2L1 NFIB NFIC NHSL2 NISCH NOVA2 NPR1 NR3C1 NR4A1 NSD1 NT5E NUAK1 NUMA1 NUPR1 NXN OGN OLFM1 P4HA1 PAICS PALMD PANK3 PCDH7 PCM1 PCOLCE PCOLCE2 PDE1A PDE3A PDIA6 PDLIM1 PDLIM2 PDLIM5 PDRG1 PFKFB3 PGLYRP1 PGM5 PHACTR1 PHYKPL PICALM PIN1 PKHD1L1 PKM PKN3 PLAGL1 PLAT PLCB3 PLCG2 PLEC PLEK2 PLK2 PLPP1 PLTP PLVAP PLXDC2 PLXNA4 PMEPA1 PNPLA8 PODXL POLG POLR1D PON3 PPAT PPIC PPIG PPL PPP1R11 PPP1R14B PPP1R16B PPP2CA PPP2R2A PPTC7 PRDM2 PRDX6 PRELP PRMT1 PROCR PSIP1 PSMA2 PSMB9 PSMG4 PTDSS1 PTGS1 PTMA PTMS PTN PTP4A2 PTPN14 PTPRB PTPRJ PTPRR PURA QSOX1 RAB11FIP5 RAB3D RABGAP1 RALGAPA1 RAMP2 RAN RARA RARG RASD1 RASL11B RBBP4 RBM3 RBP1 RBPMS RCN1 RDM1 RECK RET RFC1 RFK RHOB RHOJ RHPN2 RIPOR1 RNASE4 ROCK2 RORA RPL12 RPL13A RPL18 RPL21 RPL24 RPL29 RPL3 RPL36 RPL36A RPL36AL RPL37 RPL37A RPL38 RPL39 RPL41 RPL6 RPL8 RPLP0 RPS13 RPS15A RPS18 RPS19 RPS2 RPS20 RPS24 RPS26 RPS27 RPS27A RPS28 RPS29 RPS3 RPS6KA3 RPS8 RPSA RRAS RRM2B RTN4 RTP4 S100A10 S100A13 S100A4 S1PR1 SAMD12 SAR1A SAR1B SAT1 SCAF11 SCD SCN1B SDC1 SDC3 SEC61G SELE SELP SEMA3F SEPTIN11 SERINC3 SERPINE1 SERPINE2 SERPING1 SERPINH1 SF3B6 SFRP1 SFXN3 SGCD SGK1 SGMS1 SIN3B SKAP2 SLBP SLC12A7 SLC38A2 SLC39A1 SLC3A2 SLCO3A1 SLFN5 SLK SLMAP SMARCA2 SMC5 SMG6 SMIM15 SMOC1 SNCAIP SNCG SNED1 SNX18 SOCS3 SOX4 SP100 SPAG9 SPARC SPTBN1 SRGAP2 SRGN SRP9 SRSF2 SRSF3 SSR2 SSR4 STAT3 STEAP3 STIM1 STK10 STMN2 STXBP6 SUB1 SULF1 SULF2 SUMO1 SUMO2 SYNE2 SYNPO SYT7 TAGLN TAGLN2 TASOR TBCK TBX18 TCF23 TCF4 TEAD2 TECPR1 TEK TENT5A TENT5C TGFBR3 THBD THBS1 THOC7 THRA TIMM8B TIMP1 TIMP3 TINAGL1 TLE1 TM4SF1 TM6SF1 TMED2 TMED4 TMEM109 TMEM158 TMEM176A TMEM176B TMEM238 TMPO TMSB10 TMTC1 TNFRSF12A TOMM20 TPCN1 TPR TRA2B TRIM24 TRIM28 TRIOBP TRPV4 TSC22D3 TSPAN13 TSPAN4 TSPAN7 TTC28 TUBA1B TUBB TUBB2A TUBB3 TWIST1 TXNIP UBA52 UBE2I UBE2S UBE4A UGCG UHRF2 ULK2 USP18 USP8 UTRN VCAM1 VCAN VEGFA VGLL4 VKORC1 WBP1 WNK1 WRNIP1 WWTR1 XIAP XRN1 YY1 ZBP1 ZBTB16 ZFHX3 ZFP36 ZFPM1 ZHX1 ZMIZ1 ZNF292 ZSCAN26
